Paper: PMC13558557
Source: Rummagene, which extracts columns of genes from supplementary tables. Genes are given as human symbols even where the study used another organism, and not in the table's order.

Column: 41467_2026_76491_MOESM1_ESM.pdf-72-Unnamed_0
Genes (6): CCR7, PTPRC, SELL, CD8A, IL7R, CD4

Column: 41467_2026_76491_MOESM1_ESM.pdf-75-Antibody_marker
Genes (6): SELL, IL7R, CD4, FCGR3B, PTPRC, NCAM1

Column: 41467_2026_76491_MOESM1_ESM.pdf-76-Antibody_marker
Genes (5): CD4, PTPRC, FCGR3B, IL7R, NCAM1
